Paper: PMC9980743
Gene lists read by software from the paper's tables and supplementary files (Rummagene). Names were converted to human gene symbols, whatever the organism studied; row order is not kept.

Column: pone.0279037.s005.docx-0-Unnamed_0
Caption: other secreted mediators using multi-plex ELISA on a separate set of samples (Fig 4, **S2 Table**)  Concentrations of mediators secreted by hMDMs in pg/mL were measured using multiplex ELISA.Concentrations are reported as mean (standard error). n = 4 subjects (1 male, 3 females). a at least p < 0.05 in comparison with M0; b at least p < 0.05 in comparison with M1; c at least p < 0.05 in comparison with M2 by either one-way ANOVA with Tukey’s multiple comparisons test or Friedman test with Dunn’s multiple comparisons test.(DOCX)  Click here for additional data file
Genes (14): CCL13, CCL17, CCL2, CXCL10, IL10, IL13, IL15, IL17A, IL1B, IL2, IL5, IL6, IL7, VEGFA
